Paper: PMC11711495 (part 8 of 8)
Source: Rummagene, which extracts columns of genes from supplementary tables. Genes are given as human symbols even where the study used another organism, and not in the table's order.

Column: 41467_2024_54715_MOESM7_ESM.xlsx-NA_level1_vs_level3-Gene_name
Genes (568): ACTB, RPL27A, CHCHD2, RGS4, RPL35A, MAPK10, NCKAP1, GAD2, NEGR1, PTGDS, SLC38A2, MAL, ATP5MJ, CACNA2D1, ZFAND5, SYT4, YPEL3, PTPRS, MT3, CLU, RPLP2, ENC1, NCAM1, MAPRE3, THRB, CADM2, PSD2, TSC22D1, GPI, AQP4, COXFA4, NRXN1, RANGAP1, SNAP25, FAIM2, PRKACB, ENO2, SFXN5, MAP7D1, PSMA7, RUNDC3A, MARCHF6, RPS15, PEX5L, PPP3R1, SYT7, PPIA, YWHAH, RAC1, REEP5, SYNPO, RPL37, ARF1, SEC62, GRIN1, OCIAD1, GSN, GRIA3, UBL5, ATP5F1A, RAB6B, INA, TUBB2A, MEF2D, DDX24, CLSTN3, MAGI2, GLUL, CHD5, APBB1, GOT1, FTH1, GNAO1, RPL7A, RPS23, QKI, RNF220, FOS, ASPNAT, JUND, LRIG1, GLS, NEFL, KIF5A, RBFOX3, CABP1, CAMKK2, BASP1, BEX4, PLEKHB2, PHYHIP, RPL13, NRSN2, ZBTB18, ELAVL3, NTM, H3-3B, SEPTIN5, PGRMC1, PKM, ROBO2, JUNB, RAP1GAP, SLC1A3, BAIAP2, FOXP1, TUBB4B, RPS27, FN1, GALNT17, ST8SIA3, TSPYL1, COX4I1, UQCRC1, APP, MAPT, KIF1B, MT-ND4, UQCR11, NAT14, NECAB1, YWHAE, WDR82, COX7A2, RPL3, NGEF, NDRG2, DGKZ, ID2, SOX2, DST, SORBS1, GPM6A, ARNT2, COX6C, COL5A3, RAB2A, PTN, ATP1A1, SCN8A, SPTBN1, ATP5F1E, NDUFB8, CX3CR1, PCDHGA1, MTPN, CSRP1, MAP1B, GABRB3, COX8A, WBP2, RBFOX1, APOD, RGS7, HSPA8, SCD, ATP5MG, TAGLN3, SULT4A1, CCDC85B, STMN4, ATP9A, GPM6B, TUBA1B, MAP1A, SEPTIN3, HLA-DPA1, IGFBP5, CXXC5, TMEM130, RPL35, RABAC1, SLC22A17, GABBR2, CKB, HINT1, ANK2, NAP1L2, NRXN3, CACNG8, NRGN, LIMCH1, STMN1, PAK1, FAM171B, GNAQ, PNMA8A, ELOB, ATP2B1, IRS2, FKBP1A, MBOAT7, PRRT2, TOMM20, GPX4, INPP5F, PCDH9, OAZ1, ARL6IP1, CNP, RPS12, ATP5F1D, ATP5MF, CDK5R2, UBE2M, CFL1, DDX5, SLC17A7, NDUFB4, KCNMA1, ADD3, TNR, TSPYL2, MIF, STXBP1, RPLP1, DNAJC5, LDB2, ATP5MC3, CREG2, EVL, CPE, SIK3, PIK3R1, TMBIM6, DYNLL1, NAPA, ARHGEF7, MAPRE2, NDUFC2, AGT, PTMA, VGF, RPS9, NICOL1, GABRB2, LGALS1, MBP, DLG2, EIF4G3, TF, CALY, RPS20, SLC6A17, GRIN2A, PAFAH1B2, GUCY1B1, GLUD1, ELAVL4, SIRPA, APBA2, SORL1, ATP1A3, CTSB, NDRG1, AMPH, NDUFB2, ATCAY, SKP1, AKAP11, UQCR10, ACTG1, NCALD, PHACTR1, KLHDC3, CDIP1, RUSC2, PRKCA, STX1A, APOE, PEG3, HNRNPA2B1, PRKCB, PRKAR1B, PREPL, KCND3, LPAR1, ACSL6, TXNIP, LDHA, SYP, PPP3CA, G3BP2, NDUFA13, KCNQ5, NSG2, BEX3, TENM2, ATP6V0A1, COX7C, DNAJB2, MLC1, RPS8, NDUFB1, CDC50A, LGI3, ENSA, MATR3, MT-CYB, AHCYL1, HLA-DRB1, NDUFS5, SNTA1, CTXN1, DKK3, KIF3A, DOCK3, SV2B, HNRNPDL, MDH1, YWHAG, WFS1, DIRAS2, MLLT11, ITFG1, MRFAP1, GABRG2, EIF4A2, OLFM1, PFDN5, GFAP, PSAP, YWHAQ, SEPTIN7, LRRTM4, LRP1B, TTYH1, DNM1, GABARAPL1, ADD1, PRDX2, PLP1, PRDX5, KAZN, SUB1, CLTC, TERF2IP, KCNJ10, NCAM2, RPS27A, IDS, MT-CO2, CELF2, PCBP1, ATXN7L3B, TMSB4X, KLF2, NALF1, ALDOC, ZNRF3, SPTBN4, PHYHIPL, PDP1, CCK, UQCRH, RPS10, TPT1, ATP1B1, SRPK2, FRRS1L, FGF12, DYNLL2, GJA1, BIN1, NAA38, NAPB, RPL31, ATP5IF1, ENO1, ARL8B, SEZ6L2, RPL36, VSNL1, VAMP2, NPTXR, SPOCK1, SQSTM1, PTK2B, GAP43, UCHL1, DCLK1, NTRK2, VIM, BSG, PRKAR1A, PDE4D, RPL21, ARPP21, LINGO1, NDUFA1, SLC8A1, HOPX, PFN2, ARHGDIG, FGFR3, GNAS, EIF4G2, GHITM, FAM131A, SLC24A2, ATP2A2, SYN1, SV2A, ZNF483, MAP4, RTN4, NUAK1, GRM3, KIF5C, RPL26, ARL6IP5, TIMP2, SNAP91, SLC12A5, RPL34, ATP6V0B, RERE, FBXW7, HSPB1, HNRNPU, JUN, PRKCE, SNCA, SCN2A, COPS9, FEZ1, CD74, NDFIP2, CNTNAP2, STMN3, DNAJC6, FXYD6, MZT2B, ATP5F1B, MYL6, YWHAZ, PJA2, PNMA2, RHBDD2, MT-ND3, ATP2B2, NEFM, IQCJ-SCHIP1, TMSB10, PHLDB1, LONRF2, RCAN2, C1orf115, PCDH7, ADGRG1, PPP1R14A, EXOSC7, PEBP1, SYN2, SLCO5A1, PPFIA2, RPL17-C18orf32, PCSK1N, EFHD1, FBXL16, SYT1, GPRC5B, BAIAP3, CHN1, PRNP, CEND1, NELL2, ATP5MK, ATP1A2, LMO4, GAS7, NUCKS1, MT-ATP6, LRRC7, CAMK2D, SLC1A2, LMO3, SPARCL1, CTNNA2, CLASP2, FTL, NAP1L3, HLA-B, TSPYL4, CAMK2B, RTN1, ATP1B2, NCDN, ATP5PF, CAP2, HNRNPK, MAST3, ABI2, CALM1, CLSTN1, PLPP3, MT2A, RPS14, IL1RAPL1, CLIP3, ATP5ME, RPS18, AP2B1, PLCB1, TCF4, MT-ND5, F3, ADIRF, SCG3, LRP1, CTIF, SCN3B, MT1E, AK5, MACF1, S100A6, PLK2, CHCHD10, GPR37L1, PPP2R2B, SOD2, ANKS1B, RPS19, UQCRQ, PPP2CB, HFM1, NPTX1, NEUROD2, CALM3, DUSP1, EEF1A1, ATP6V1B2, RPS28, EEF1A2, MT-CO3, SYNE1, NRCAM, MT-ND1, STMN2, NPAS3, RPL37A, AAK1, SLC2A3, GPC1, GABRA1, PPP1CB, DLGAP1, NRN1, SOD1, BEX1, SOX9, NPTN, CACNA1A, RUFY3, SNX22, BLCAP, SUN2, TOMM7, CELF4, ATP6V1F, ASIC2, SLC26A2, GDF1, DPP6, PNMA8B, RPL13A, ITPK1, KIAA1549L

Column: 41467_2024_54715_MOESM7_ESM.xlsx-Moderate_level1_vs_level3-Unnamed_3
Genes (71): SKP1, TSC22D1, UBB, YWHAG, NDUFB1, CPE, MT-CO2, HFM1, SLC25A4, MAPK9, PJA2, TMEM130, CALM3, SNAP25, GAP43, ARL6IP1, MBP, MDH1, SERPINI1, DDIT4, KLC1, RTN1, COX6C, CTSD, STMN1, SCN1B, SNCA, MT-ND2, COXFA4, HSP90AA1, SYT1, PI4KA, SNRPN, FXYD6, CFL1, SV2B, OLFM1, PCLO, UCHL1, AQP1, RTN4, PTMA, BASP1, IDS, NEFL, ATP6V1B2, MT-ATP6, YWHAB, STMN2, VSNL1, PPIA, ATP6V1A, DYNC1H1, GLUL, GABARAPL1, SLC1A2, BMERB1, COX7C, MLLT11, AAMDC, RPL15, GNAS, CALM2, ATP1B1, GLS, MOAP1, HNRNPK, TUBB2A, SPARCL1, TSPAN7, DSTN

Column: 41467_2024_54715_MOESM7_ESM.xlsx-Severe_level1_vs_level3-Gene_name
Genes (118): SLC44A1, BASP1, PSAP, MT2A, CNP, SEPTIN7, KIF1A, RPL32, HLA-B, HSP90AB1, PEA15, RPS17, CSRP1, SORT1, HIP1, HSPA5, PDE4B, CST3, ERBIN, DNAJB2, RPL37A, CLSTN1, CPLX2, LIMCH1, FRMD4A, CTNND2, YWHAG, SLC17A7, HNRNPA2B1, TRIM2, UBB, MT-ATP6, DYNC1H1, MT-ND6, RPLP2, RAB6B, ATP5F1E, FLT1, PLP1, PRNP, MT-ND3, HSPA1A, TPT1, MFSD2A, FRMD5, RTN4, ADARB2, HSP90AA1, CALM1, ATP1A2, CFL1, SCD5, GFAP, IFITM3, OLFM1, TTYH1, SNRPN, MT-ND2, ACTG1, KIF5C, KCNIP4, MYL6, MT-ND4, TMSB4X, MT-CO2, NLGN4Y, PFKP, MT-CYB, SLC1A3, SCAMP5, RNF220, MT-ND1, CSF1R, HSPB1, SLC14A1, MT3, EEF1A1, SLC38A2, PCDH7, NRXN1, PODXL, CLASP2, RNF130, MT-CO1, DYNLL1, MID1IP1, NCDN, CD14, BIN1, CRYAB, KIF1B, MAPK10, NRXN3, SLCO5A1, MT-CO3, MT1E, QDPR, TUBB, SPP1, TMSB10, MT-ND4L, MBOAT7, CELF4, QKI, SLC1A2, MRFAP1, GPM6A, MBP, ID3, IRS2, SYT1, CAMK2N1, HLA-DRA, ANGPTL4, SELENOW, FGFR3, SELENOP, HSP90B1

Column: 41467_2024_54715_MOESM8_ESM.xlsx-level1_Ast-Gene_name
Genes (125): PSAP, CLU, ACTG1, ACTB, NECAB1, STMN2, AEBP1, OLFM1, PLP1, FTH1, HSPB1, CLSTN1, YWHAH, TSPAN7, THY1, CALM1, LMO4, CNN3, PITPNC1, NDUFA13, RAB6B, TUBB2A, SERPINE2, AHCYL1, NCDN, SCAMP5, DTNA, ALDOC, RTN1, NCAM2, TMSB4X, GFAP, PPIA, PCDHGA1, SPARCL1, PLD3, HSP90AA1, NEFL, SLCO5A1, BAIAP3, PJA2, CALM3, ATP1B1, CABP1, FTL, PTGDS, GPM6A, GDI1, YWHAG, SNRPN, AGT, FXYD6, ZFP36L1, FAM107A, TMSB10, TMEM130, NPTN, QKI, MT-ND4L, BSG, STMN1, VSNL1, SLC1A3, PFKP, CKB, TPPP, GPR37L1, SNAP25, PRNP, ITPKB, CAMK2N1, BEX3, CST3, ARPP19, SORBS1, TTYH1, ENC1, ATP1A3, SLC22A17, SNCB, CHN1, MAP1B, SERINC1, UBB, RTN3, PLPP3, PEBP1, IDS, ENO2, CRYAB, UCHL1, CALM2, COXFA4, HFM1, SLC1A2, ID4, MT-ND6, CCK, NDRG2, RGS4, CIRBP, APOE, MT-ND5, ARL6IP1, NTRK2, QDPR, GAPDH, DDIT4, PCSK1N, DKK3, MBP, SYT1, SCG3, TMEM59L, ATP6V1B2, RPL37A, GNAS, FGFR3, ATP6V0E2, MT-CO2, STMN3, CD81, PRXL2A, NAPB, FAM171B

Column: 41467_2024_54715_MOESM8_ESM.xlsx-level1_End-Gene_name
Genes (117): CLDN5, KLF2, MAP1B, GPM6B, PECAM1, MT-CO1, FOS, GDI1, KCNMA1, CD59, QKI, NCDN, NAPB, ATP6V0B, DYNC1H1, STOM, CALM1, FLT1, DEPP1, SNAP25, RPL7A, PRNP, PRELP, TSPAN7, RPL24, STMN1, DUSP1, TUBA1A, TXNIP, SERINC1, IGFBP5, PRKAR1B, RNF187, NPTN, JUNB, VSNL1, CTSD, SNCB, PCDH9, MAP2, LRP1, GNG11, ATP1B1, QDPR, ITM2C, FOXP1, TGM2, RAB6B, ANK2, STXBP1, CABP1, SFRP2, DKK3, APOE, RPL31, TUBB2A, YPEL3, CSMD1, SLC2A1, DNM1, IDS, ACTG1, TMEM59L, ENG, PTGDS, RPL5, COXFA4, TMSB4X, SLC26A2, ENO2, LMO4, RPL34, GFAP, YWHAG, SYN2, VIM, SRGN, HSP90AA1, RPS18, SLCO4A1, PEBP1, SLC4A4, DPYSL2, IFITM2, TUBA1B, STMN2, IFITM3, THSD4, RPS14, MBOAT7, SYT1, MBP, FTH1, NRGN, ENC1, HFM1, GPI, SLC17A7, EEF1A1, GNAS, CLU, CALM2, CEBPD, IGFBP7, RTN1, MT2A, ADIRF, MT-ND6, SLCO5A1, RPL3, PLP1, RTN3, GSN, RPS24, CKB, UCHL1, CD177

Column: 41467_2024_54715_MOESM8_ESM.xlsx-level1_Ex-Gene_name
Genes (175): WBP2, RABAC1, DLG2, SKP1, ACTB, PEBP1, HPCAL4, APP, GABBR1, CTSD, DHCR24, B4GAT1, ENO1, ATP2B1, STMN1, RGS4, BAIAP3, VSNL1, DPP10, PJA2, SYT1, YWHAH, MT-CO2, FTL, ACOT7, GABARAPL1, MLLT11, ENC1, ATP5IF1, EIF4A2, COX7A2, PPP3CA, LMO4, RETREG2, TMSB10, CAMK2N1, SERINC1, SLC22A17, NEFL, COPS9, SV2A, NDFIP1, PSAP, RNF187, ATP6V0B, SERPINI1, RORA, PAK1, BASP1, ATP5F1E, COX6C, ATP1B1, ATP6V0A1, TPPP, MAGED1, BEX2, NAV3, RPL37A, ACTG1, HPCAL1, RPL3, GAPDH, RAB6B, PPIA, RYR2, PLP1, IDS, MAP1B, YWHAE, QDPR, GFAP, OPCML, TUBA4A, HFM1, YWHAB, SNAP25, SRP14, CSMD1, COX4I1, MBP, SLCO5A1, MDH1, CAP2, TUBA1A, CKB, FXYD6, DPYSL2, MAPRE3, GPM6A, NLRP1, TSPAN7, BEX4, G3BP2, RPS28, ARF1, TMSB4X, MT-ND5, TNRC6A, ATP6V1B2, ATP1A1, ATP1A3, LRP1B, DYNLL1, ATP5F1B, NECAB1, ITM2B, GNAS, COXFA4, CLU, PTK2B, OLFM1, NPTN, NDUFA13, CALM1, MAGI2, MT-ND6, KCNIP4, UCHL1, PCDHGA1, VAMP2, BEX1, CALY, ATP5F1D, LY6H, IL1RAPL1, TUBA1B, RTN1, SPARCL1, PREPL, CALM3, STX1A, ARPP19, MT3, STMN3, MYL6, TAGLN3, MT-CO1, YWHAG, NRN1, ATP5ME, CHGA, PCSK1N, LINGO1, NDUFV1, CALM2, PNMA2, DCTN1, DKK3, RPL9, BEX3, STMN4, UBC, TMEM59L, KAZN, CLSTN1, YWHAZ, CABP1, ATP6AP1, ENO2, STMN2, NSF, MT-ND4L, GAP43, PTPRD, TMEM130, RTN4, TSPYL2, PRNP, ATP6V0E2, GDI1, CHN1, PEA15, TUBB2A, SNCB, CCK

Column: 41467_2024_54715_MOESM8_ESM.xlsx-level1_Inh-Gene_name
Genes (44): CXCL14, ELAVL3, STMN1, GRIN2A, GABRB2, NAP1L5, GPRASP1, PPP2CA, GNAS, CNR1, PPIA, RBFOX2, SEPTIN7, FKBP8, FXYD6, SV2A, VPS35, ATP1B1, HNRNPUL2, RPL14, COX8A, VAMP2, SLCO5A1, COX7C, PLD3, SPTAN1, RELN, RPL13, SNAP25, PREPL, APLP2, BSG, ATP5IF1, GAD2, APP, GAPDH, CALM2, MDH1, GNB1, HFM1, CRH, TMBIM6, RPL24, DYNC1I1

Column: 41467_2024_54715_MOESM8_ESM.xlsx-level1_Mic-Gene_name
Genes (7): SLCO5A1, TMSB4X, STMN2, HFM1, CKB, HLA-DRB1, CX3CR1

Column: 41467_2024_54715_MOESM8_ESM.xlsx-level1_Oli-Gene_name
Genes (141): ATP5F1B, TTYH1, RPLP2, CLDND1, MAL, IL1RAPL1, IDS, CLU, ATP6V1B2, PTGDS, LY6H, WWOX, CHN1, CCK, LMO4, NDRG4, GDI1, RPL31, SERINC1, ENC1, SEPTIN4, MT-ND6, MAP1B, PREPL, TMEM130, YWHAH, PSAP, SEPTIN7, NDRG1, EDF1, MAG, BEX3, PRNP, PKM, ACTB, HFM1, NICOL1, TMEM59L, TUBB2A, STMN3, NCDN, B4GAT1, RPS28, SPARCL1, NEFL, YWHAG, GAPDH, VSNL1, S100B, CALM3, TMSB4X, YWHAZ, BOK, COX5B, SERPINI1, RPL24, UBB, COX4I1, EIF4A2, MAP7, H3-3B, SLCO5A1, TSPAN3, ATP6V1E1, CNTN2, MT-ND4L, STXBP1, CNP, PPIA, YWHAB, COX6C, ATP1A3, PLP1, MT-ND5, MT3, STMN2, TMSB10, DKK3, KCNIP4, PPP1R14A, CABP1, ATP2B2, PEBP1, PCSK1N, STMN1, RPL37A, ACTG1, MID1IP1, TUBA1B, SLC1A3, CALM1, CALM2, KIAA0930, KAZN, ATP5ME, EEF1A1, QKI, FTH1, FXYD6, MT-CO1, NRG3, COXFA4, ITM2B, PRUNE2, NSF, SV2A, OLFM1, THY1, SKP1, RTN1, APP, GNAS, SNAP25, CHGA, NECAB1, DYNLL1, ATP5F1E, RNF187, PXK, APOE, CKB, UCHL1, GFAP, GPM6A, CEND1, SLC1A2, TSPAN7, RAB6B, CLSTN1, SYT1, SCD, NCAM2, HIPK2, ADD1, CIRBP, HSP90AA1, ENO2, MT-ND1, ELOB, SPP1, MT-CYB

Column: 41467_2024_54715_MOESM8_ESM.xlsx-level1_Opc-Gene_name
Genes (57): GLS, S100B, NUCKS1, CALM2, CTSB, RNF187, MT-ND6, EEF1A1, PSAP, COX4I1, CLSTN1, GFAP, FTH1, HFM1, RPL13, ENC1, DPP6, COX6C, SYT11, TSPYL2, COX8A, FXYD6, SV2A, PPIA, THY1, DNER, OLFM1, SNX22, PTN, PCDHGA1, BEX2, SLC22A17, ABHD2, GNAS, RGS4, RPS14, SLCO5A1, BCAN, HTRA1, MARCKSL1, APOE, TMEM59L, TNR, PTPRZ1, GAPDH, ATP6V0E2, PJA2, H3-3B, ACTB, ACTG1, EPN2, SNAP25, LRP1, PGRMC1, SULF2, SCG3, MARCKS

Column: 41467_2024_54715_MOESM8_ESM.xlsx-level3_Ast-Gene_name
Genes (85): STMN3, RPL26, CABP1, SKP1, NLRP1, CST3, FTH1, CTSD, BEX1, ALDOC, MT-ND4, TTYH1, MT2A, UQCRH, CSRP1, APOE, NDRG2, CALM3, GLUL, MT-ND2, CLU, KCNJ10, ALDH1L1, SLCO5A1, SRP14, COX6C, MT-ATP6, BEX3, HSPA8, RPL24, RPS18, EDF1, PHYHIP, RGS4, NRGN, CD81, SCG3, KCNIP4, MT-CYB, ATP1A2, SEPTIN5, SNCB, RORA, PPIA, S100B, UBB, CHN1, THY1, AQP4, NPAS3, CRYAB, GFAP, PPP3CA, OLFM1, ARF1, RPS8, MT1E, MZT2B, SLC1A3, SV2A, MT-CO1, CAMK2N1, QDPR, CCK, MT-CO3, RPL34, FAU, SLC14A1, MT-ND6, GJA1, GNAS, TMEM130, TUBA1B, PFKP, RPL37A, PCSK1N, COL5A3, TMSB4X, ARPP19, CLIP3, EIF4A2, NDUFA3, RPS14, VSNL1, GAPDH

Column: 41467_2024_54715_MOESM8_ESM.xlsx-level3_End-Gene_name
Genes (19): A2M, APOE, VIM, SRP14, MT-ND4, MT-CO2, MT-CO3, GFAP, PHYHIP, RPL37A, MT-ATP6, RPL26, SLCO5A1, NDRG2, ATP5IF1, IGFBP7, MT-CYB, HLA-A, OLFM1

Column: 41467_2024_54715_MOESM8_ESM.xlsx-level3_Ex-Gene_name
Genes (124): GFAP, LY6H, RPS27, ITM2B, ATP6V0E2, CTNNA2, HSP90AA1, MT-ND6, PPP3CA, MT-CYB, NRGN, MT-ND4L, ARPP19, PDE4D, SCAMP5, STMN1, RTN4, GLUL, TUBB, SLC24A2, GAP43, BEX2, TSPYL2, PHACTR1, RNF187, SLCO5A1, RPL26, SERINC1, PTK2B, IRS2, YWHAG, SLC1A2, SYT1, MT-ND1, BEX3, RPL35, QDPR, LRP1B, CALM3, HLF, PPIA, MT-ND5, COX7C, GPI, GFOD1, DNM1, ATP5MK, PLP1, TMSB4X, KAZN, TMEM59L, CTSD, MT-CO1, DPP10, OLFM1, BEX1, ATP6V0A1, KCNIP4, NDUFA3, RPL37A, CHGA, NAPB, NRG3, UBC, ENO1, CABP1, ITM2C, COX6C, VSNL1, DYNC1H1, PTPRD, CST3, RTN3, TPPP, STXBP1, HSPH1, B4GAT1, NDRG2, RGS4, G3BP2, GNAS, RASD1, CKB, TMA7, MT-CO2, MIF, SYT4, HPCAL1, DPYSL2, ATP6V1A, RPS14, RPL31, MT-ND4, PHYHIP, MT-ND2, MT-CO3, CCNI, CALM2, UBL5, TUBA1A, PFKP, HSPA8, CTXN1, NLRP1, CPE, DHCR24, MT-ATP6, BSG, CCK, NCDN, ZNF483, ATP5IF1, ACOT7, HFM1, RPS18, PRNP, FTH1, RTN1, NAV3, MAPK8IP2, MBP, MT-ND3, DPP6, APOE

Column: 41467_2024_54715_MOESM8_ESM.xlsx-level3_Inh-Gene_name
Genes (6): CXCL14, CCK, RELN, RPL37A, HSPA8, SLCO5A1

Column: 41467_2024_54715_MOESM8_ESM.xlsx-level3_Oli-Gene_name
Genes (101): HSPA2, RPS18, PHYHIP, S100A6, BEX3, CTSD, CST3, COX7C, NDUFB8, RPL24, GFAP, SRP14, CLSTN1, CLDN11, MT-CO3, MIF, ARPP19, EFHD1, SELENOP, SLC38A2, ACTG1, PPP3CA, FTH1, BEX1, NECAB1, ERBIN, MT-ND4, CABP1, SERINC1, RPL37A, PPIA, PEBP1, MBP, NDRG1, LANCL1, ALDOC, QKI, CSRP1, RPS14, TF, TMSB10, TPPP, CALM1, CALM2, STMN1, GPRC5B, EIF4A2, SNCB, TMEM130, PCSK1N, BEX2, ATP5IF1, NDRG2, ATL1, APOE, SLC44A1, MAG, OLFM1, QDPR, CCK, ATP5MK, MT-CO2, CALM3, BASP1, MT-ND3, MT-ATP6, NDUFA3, TTYH1, NDUFA1, VAMP2, RPL35, NRGN, DYNLL1, HSPA8, BSG, TMA7, FIS1, DHCR24, MID1IP1, SUN2, SEPTIN4, GAP43, MT-ND1, TUBA1B, SLCO5A1, ATP2B2, BSCL2, VSNL1, UBB, SPP1, COX6C, MZT2B, PTGDS, KIF1B, ATP6V0E2, GNAS, OPALIN, S100B, SLC1A2, PFKP, MT-CYB

Column: 41467_2024_54715_MOESM8_ESM.xlsx-level2_Ast-Gene_name
Genes (149): SRP14, EFEMP1, GAPDH, MT-CYB, QDPR, MT-ND3, GAP43, ALDOC, DNM1, SYT1, LRP1B, TPPP, NPAS3, STMN2, S100B, F3, MT2A, PTN, COX7C, ETNPPL, TUBB2B, SERINC1, DKK3, MT-ATP6, STMN1, RAB6B, SLC1A2, LY6H, GPI, ENO1, HSP90AB1, PEA15, VIM, SYN2, MT-CO3, RPL35A, ENC1, CTSD, H3-3B, PTGDS, SLC17A7, TMA7, RPL24, PPIA, PITPNC1, COX8A, RPS18, COXFA4, HLA-A, EEF1A1, RGS4, GLUL, NPTN, RNF187, FGFR3, FTL, NDRG2, RPL18, SASH1, CHGA, NCAN, GFAP, OLFM1, MT-ND4, SYN1, MT1F, MT-ND6, HEPACAM, ATP5MK, CAMK2B, TMSB10, RPS15, SLC14A1, GPC5, NCAM2, COX6C, NCDN, UCHL1, B4GAT1, CLU, RPS14, MT-ND5, QKI, AQP1, ANGPTL4, CSRP1, RPL37, AHCYL1, CADM2, PFKP, DMTN, NLRP1, RTN1, YWHAG, RPS19, SLC1A3, SCAMP5, CCK, PLP1, ADGRV1, SCG3, RPL37A, GNAS, APOE, BSG, SLCO5A1, SOD1, MBP, VSNL1, SCRG1, CST3, ENO2, COX4I1, TMSB4X, CALM2, COX5B, FAM107A, CHN1, NAPB, PLEC, UBB, RPL31, MAGI2, NSF, MT-ND4L, CALM1, FTH1, UBL5, GSN, MT-ND2, RPS27, SORBS1, ITGB4, ALDH1L1, BEX3, KCNJ10, MT-CO1, MT-ND1, SPARCL1, MT1G, TMEM130, ADCY2, DTNA, APP, SNAP25, ABR, BEX1, MT-CO2, TTYH1

Column: 41467_2024_54715_MOESM8_ESM.xlsx-level2_End-Gene_name
Genes (101): DNM1, RPL31, MT-ND4, RPL11, MT-CYB, FTH1, ACTB, CLDN5, SLCO5A1, EEF1A1, TMSB10, A2M, MT-CO2, SLC7A5, YWHAG, HLA-E, SLC2A1, RPL15, ADIRF, TMA7, CALM2, MT2A, GFAP, B2M, RPL10, VIM, LGALS1, SOD1, IFITM2, NDRG4, EDF1, RPS18, PRKAR1B, RPL3, RANGAP1, PEA15, RNF187, TPPP, MT-ND1, ATP5MK, RTN1, LRP1B, RPL37, MT-ND6, RPL38, RPL35A, VWF, RGS5, IGFBP7, RPS17, MT-ATP6, RPL37A, RPL35, FTL, ATP5IF1, B4GAT1, CTSD, ANK2, RPL13, MT-ND3, BSG, SYT1, APOE, SLC17A7, RPS15, RPS14, SCAMP5, RPL34, RTN3, RPL24, RPS27, LY6H, RPL7A, SERF2, GPI, TPT1, QDPR, RPLP2, PFDN5, STMN1, SRP14, TMSB4X, PTGDS, UQCR10, CST3, RPL26, RPL13A, RPL4, RPS3, CLU, CHGA, SKP1, ARF1, GSN, RPS26, RPS23, MT-CO3, IFI27, HLA-A, RPS8, DPYSL2

Column: 41467_2024_54715_MOESM8_ESM.xlsx-level2_Ex-Gene_name
Genes (157): MIF, CALM1, DIRAS2, CKB, OPCML, ARNT2, MT-ND5, COX7C, MBP, RTN1, YWHAE, CTSD, TUBA4A, RPL10, MT-CO1, NCAM2, MT-ND4, MT-CO3, NCDN, BEX3, NAPB, DNM1, HSPH1, SLC24A2, RBFOX1, RPL37A, RPL24, PPP2R2B, RPS18, TMSB10, ARPP19, EEF1A1, KIAA0930, SCAMP5, RTN4, BEX2, NGEF, PEA15, YWHAG, PTK2B, SLCO5A1, RPS27, COX5B, ITM2C, SRP14, OLFM1, SPOCK1, SOD1, PLP1, RPL34, ATP6AP1, ATP5MK, QDPR, CCK, RPL35A, BEX1, ATP5IF1, MT-ND3, FTH1, HSP90AA1, LRP1B, ZNF483, NRN1, AK5, TUBB, ATP1A2, DPYSL2, CALM2, SPTBN4, TMA7, KIF3C, ATP6V0A1, COX4I1, SERINC1, ENC1, SLC1A2, STMN1, GFAP, CPE, NPTN, CHGA, KCNIP4, GAP43, DMTN, FTL, TUBA1A, KAZN, TPPP, ADGRB3, TMSB4X, ATP6V0B, HOPX, LY6H, EEF1A2, DHCR24, RNF187, STMN4, MT-ATP6, RGS4, DYNC1H1, TCEAL2, LSAMP, MT-ND2, GAPDH, PFKP, MT-ND6, RALYL, CST3, PRNP, CSMD1, ARF1, TSPYL2, MT-CO2, RPS14, NLRP1, RAB6B, FRMD4A, PPP3CA, NICOL1, MAGI2, RPS15, MT-ND1, ASIC2, COX6C, SYN2, CCNI, SYT4, HPCAL1, PAK1, VSNL1, GPI, BSG, EIF4A2, SUB1, GLUL, RPS26, HFM1, NDRG2, PTGDS, SLC1A3, CAMKK2, MT-ND4L, MT-CYB, SLC17A7, YWHAZ, B4GAT1, GNAS, HPCAL4, RTN3, NRG3, PPIA, HSP90B1, DPP10, CAMK2N1, ACOT7, SYT1, GFOD1

Column: 41467_2024_54715_MOESM8_ESM.xlsx-level2_Inh-Gene_name
Genes (5): GFAP, CXCL14, HSPA8, MT-ATP6, SLCO5A1

Column: 41467_2024_54715_MOESM8_ESM.xlsx-level2_Mic-Gene_name
Genes (17): QDPR, RPS20, FTH1, RPS4X, CST3, MT-CO3, RPL38, MT-ATP6, MT-CO2, SLCO5A1, RPS18, MT-ND4, SPP1, B2M, RPL18, PTGDS, EEF1A1

Column: 41467_2024_54715_MOESM8_ESM.xlsx-level2_Oli-Gene_name
Genes (127): CPE, GPI, TMEM59L, NAPB, CALY, RHBDD2, MT-ND6, NDRG2, DNM1, MARCKSL1, RPL11, RPL10, TBCB, BSG, MT-ND3, RTN3, PINK1, MBP, RPL26, DHCR24, ERMN, CRYAB, DMTN, MT-ND4L, RPL37A, APLP1, MOG, RPS15, SRP14, NPTN, PLD3, SCAMP5, CTSD, MT-CYB, SLCO5A1, ATP6AP1, B4GAT1, RAB6B, REEP5, OPALIN, MAL, SEMA3B, ATP5IF1, GPRC5B, CNP, NRGN, SLC38A2, RPS19, CLDND1, ATP6V0B, ZNF483, MT-ND4, TTYH1, SYT1, RPL35, SYN2, YWHAG, FTH1, MT-ND1, MT-ATP6, CHGA, SPP1, RNF187, MT-ND2, TPPP, MT-CO2, FAU, MT-CO1, SKP1, ATP1A1, ERBIN, TMSB4X, PEA15, SEPTIN4, DKK3, TUBB2A, UCHL1, CST3, GNAS, QDPR, RPL34, CLDN11, STMN2, TMEM144, LRP1B, MID1IP1, FTL, RPS23, RPLP1, UBL5, SERINC1, LY6H, SNAP25, SLC1A2, YWHAH, APOE, PFKP, H3-3B, ENO1, RPL24, MAG, NCDN, MT2A, SPOCK1, S100B, MOBP, EEF1A1, MT-CO3, RPL31, RPS18, SLC17A7, RPS14, PPP1R14A, PLP1, GLS, UBB, PTMA, ENPP2, CELF4, CSRP1, KIAA0930, S100A6, PTGDS, GFAP, CALM2, RPS27, HFM1

Column: 41467_2024_54715_MOESM8_ESM.xlsx-level2_Opc-Gene_name
Genes (20): FTH1, RPS18, H3-3B, MT-ND4, GFAP, PTN, MT-CO3, MT-CO1, GNAS, SCRG1, MT-CYB, S100B, CST3, MT-CO2, SRP14, ALDOC, COX8A, CALM2, SLCO5A1, MT-ATP6
